Gene lists read by software from the paper's tables and supplementary files (Rummagene). Names were converted to human gene symbols, whatever the organism studied; row order is not kept.

Genes (9): AKR1C2, BTN1A1, CAPN10, DAG1, EIF2AK3, GPX1, NT5C, P2RY13, SUMO2
Column: jpr-18-5769.nxml-Table_2-Exposure

Paper: PMC12595932
